Paper: PMC4430528
Gene lists read by software from the paper's tables and supplementary files (Rummagene). Names were converted to human gene symbols, whatever the organism studied; row order is not kept.

Column: pcbi.1004220.s006.xlsx-Sheet1-Unnamed_1
Caption: a list of the tsTFs linked to the largest numbers of tissue-specific genes, see **S4**  Tissue-specific transcription factors which were linked to an especially large number of genes of interest—tissue-specific genes, tissue-specific transcription factors, or general transcription factors.We filtered for transcription factors which were a) linked to at least three genes of interest and b) linked to at least twice as many genes of interest as random chance would predict. We include the unadjusted binomial probability that each transcription factor would be linked to at least that many genes of interest by chance.(XLSX)  Click here for additional data file
Genes (48): TBX21, KLF4, FOS, SALL1, KLF6, ZEB2, KLF11, NR2F2, ZBTB32, ZBTB18, STAT4, JUN, FLI1, GATA6, IFI16, ETS2, TFAP2A, FOSB, JUND, BCL6, FOXF2, HOXA5, NFIL3, ID1, ZNF217, FOXO1, TBX2, FOSL2, ID3, ZKSCAN1, ZBTB16, MAFB, KLF9, MAFF, SNAPC4, VEZF1, IRF8, ZNF473, TF, BACH1, LEF1, FOXO3, SPI1, RUNX3, IRF1, HES1, NFKB1, GATA3

Column: pcbi.1004220.s006.xlsx-Sheet1-Unnamed_5
Genes (47): NFIL3, ID1, ID3, KLF4, VEZF1, ZBTB16, BCL6, FOXO1, ZNF217, SNAPC4, ZNF473, FOXO3, ZEB2, IRF1, KLF6, BACH1, GATA3, RUNX3, TBX2, SPI1, JUND, ZBTB32, KLF11, STAT4, ZKSCAN1, MAFB, HES1, TBX21, FOSB, KLF9, FLI1, TFAP2A, LEF1, FOXF2, ETS2, SALL1, ZBTB18, GATA6, FOSL2, JUN, NFKB1, FOS, NR2F2, MAFF, IFI16, HOXA5, IRF8

Column: pcbi.1004220.s007.xlsx-Sheet1-Unnamed_0
Caption: of the tsTFs linked to the largest numbers of tissue-specific genes, see S4 and **S5**  Brain-specific transcription factors which are linked to an unusual number of genes of interest.For each transcription factor, we give the brain tissues in which this occurs as well as the brain tissue in which it is most linked to brain-specific genes and the unadjusted binomial probability in that tissue.(XLSX)  Click here for additional data file
Genes (32): MEIS2, MYT1L, ARNT2, HOXC6, ZEB2, LHX2, TF, HIVEP2, MEF2A, HLF, FOXG1, CUX2, BCL11A, MLLT3, TCF4, OLIG2, LHX6, NR3C2, ETV1, NEUROD2, NPAS2, MYCN, SOX9, NFIB, MEF2C, CAMTA1, PKNOX2, ZNF365, ZNF423, HEY1, SOX10, ZBTB18

Column: pcbi.1004220.s007.xlsx-Sheet1-Unnamed_6
Genes (31): HIVEP2, SOX10, BCL11A, PKNOX2, MYT1L, CUX2, OLIG2, ZNF423, NPAS2, LHX2, FOXG1, MYCN, LHX6, MLLT3, MEIS2, HOXC6, MEF2C, ZEB2, CAMTA1, ARNT2, ETV1, HLF, NFIB, TCF7L2, SOX9, ZBTB18, HEY1, NR3C2, MEF2A, ZNF365, NEUROD2
